Paper: PMC10196838
Gene lists read by software from the paper's tables and supplementary files (Rummagene). Names were converted to human gene symbols, whatever the organism studied; row order is not kept.

Column: DataSheet1.docx-0-Associated_gene_s
Caption: Click here for additional data file
Genes (6): ADAMTSL4, FBN1, FBN2, FLNA, SKI, SLC2A10
